Gene lists read by software from the paper's tables and supplementary files (Rummagene). Names were converted to human gene symbols, whatever the organism studied; row order is not kept.

Genes (1774): AADAT, AAK1, ABCA12, ABCA3, ABCB10, ABCB8, ABCF2, ABCG4, ABCG5, ABCG8, ABHD1, ABHD12B, ABLIM2, ABRACL, ABRAXAS1, ACO1, ACOX3, ACRV1, ACSL1, ACTA1, ACTA2, ACTBL2, ACVR1, ACVR1C, ADAM19, ADAMTS1, ADAMTS14, ADAMTS5, ADAP2, ADCY1, ADCY10, ADCY5, ADCY9, ADD2, ADGRL1, ADIRF, ADK, ADORA2B, ADPRHL1, ADRA2C, ADSL, AFF4, AFG2B, AFMID, AGAP3, AGAP6, AGBL5, AGPS, AGR2, AGR3, AGT, AGXT, AHCYL1, AHR, AIFM3, AKNAD1, AKR1C1, AKR1C2, AKR1E2, ALDOB, ALG1, ALX3, AMDHD2, AMIGO1, AMN, AMPD2, ANAPC16, ANGPT4, ANKMY1, ANKMY2, ANKRD22, ANKRD37, ANKRD53, ANKRD54, ANKRD55, ANKRD7, ANKRD9, ANKS3, ANTXR1, ANXA13, ANXA4, ANXA7, AP3M1, APBB1, APBB2, APC, APIP, APLF, APOBEC2, APOBEC3F, APOBEC3G, APOBEC3H, APOC1, APOC2, APOC4, APOE, APOL1, APOL2, APOL3, APOL4, APP, ARCN1, ARF6, ARFGAP1, ARFIP2, ARFRP1, ARHGAP11B, ARHGAP18, ARHGAP22, ARHGAP25, ARHGAP42, ARL8B, ARV1, ASAH2, ASCC1, ASF1B, ASIC2, ASIC3, ASNS, ASPRV1, ATAD1, ATAD5, ATF4, ATF7IP2, ATG4B, ATG5, ATG9B, ATIC, ATL1, ATOH1, ATP10A, ATP11A, ATP1B1, ATP2B4, ATP4B, ATP5MG, ATP5PF, ATP6V0C, ATP6V1B1, ATP6V1B2, ATPSCKMT, ATRAID, ATXN10, ATXN7L1, ATXN7L2, AVPR1A, B2M, B3GALT4, BABAM2, BAG5, BAIAP2L2, BAIAP3, BAK1, BARD1, BAZ1B, BCAM, BCAT1, BCL11A, BCL11B, BCL3, BCL6, BCL7B, BCL9L, BCLAF1, BEGAIN, BEND3, BEST2, BHLHE40, BHLHE41, BIRC5, BIRC7, BLCAP, BLMH, BLOC1S3, BLOC1S4, BLOC1S6, BLTP3A, BLZF1, BMPR1A, BMPR1B, BOK, BPI, BPTF, BRICD5, BRME1, BST1, BTBD3, BTF3L4, BZW2, C10orf105, C10orf143, C10orf53, C10orf71, C11orf42, C12orf56, C16orf89, C16orf96, C17orf58, C19orf53, C19orf67, C1D, C1QTNF1, C1QTNF6, C1QTNF7, C1QTNF8, C1orf198, C20orf202, C20orf204, C22orf23, C2CD2L, C2orf42, C2orf68, C5orf46, C5orf52, C5orf58, C7orf57, C8orf48, CACNA1H, CACNA1I, CACNG1, CACNG2, CACNG4, CACNG6, CACNG7, CACNG8, CAD, CADM4, CAMK2G, CAMK4, CAMKMT, CANT1, CAPG, CAPN10, CAPN9, CARD10, CARD14, CASKIN1, CASP3, CAVIN3, CAVIN4, CBL, CBLC, CBX4, CBX7, CBX8, CC2D1A, CC2D2A, CCDC116, CCDC121, CCDC14, CCDC154, CCDC181, CCDC28A, CCDC40, CCDC71L, CCDC85C, CCDC91, CCKBR, CCL1, CCL11, CCL13, CCL2, CCL7, CCL8, CCNA1, CCNF, CCNI2, CCNK, CCSAP, CCT5, CD207, CD24, CD38, CD3D, CD3E, CD3G, CD44, CD93, CDC42BPB, CDC42EP1, CDC42EP5, CDC42SE2, CDH13, CDH23, CDHR3, CDIP1, CDK13, CDK5, CDKL1, CDKN2AIP, CDKN2C, CDON, CDPF1, CDRT15, CDRT4, CDS1, CEACAM16, CEACAM19, CEBPZ, CEBPZOS, CELSR1, CELSR2, CENATAC, CENPA, CENPF, CENPU, CEP112, CEP290, CERK, CFAP184, CFAP276, CFAP70, CFAP96, CFAP97, CGREF1, CHAT, CHCHD1, CHEK1, CHIC2, CHPF2, CHST3, CIB4, CIITA, CIMIP2C, CINP, CITED2, CKB, CKM, CLASP2, CLASRP, CLCA1, CLCA2, CLCA4, CLCC1, CLCN3, CLDN9, CLEC16A, CLEC4F, CLINT1, CLOCK, CLPTM1, CMBL, CNGA4, CNOT3, CNPY1, CNRIP1, CNTN2, COA8, COG2, COL11A2, COL20A1, COL24A1, COMMD9, CORO7, COX10, COXFA4L3, CPD, CPZ, CRAMP1, CREBBP, CRIM1, CRISPLD1, CRKL, CRLF3, CRPPA, CRYGN, CSF1, CSF2RB, CSGALNACT1, CSNK2A1, CSTF2T, CTDSPL2, CTNNBL1, CTSO, CUL4A, CUTA, CXCR5, CXXC4, CYB561D1, CYFIP2, CYP26B1, CYP46A1, CYRIA, CYTH1, CYTH4, CYTIP, CYTL1, CYYR1, DAAM2, DAND5, DAP, DAXX, DCAF15, DCAF6, DCLK1, DCPS, DCTD, DCUN1D2, DDC, DDIT4, DDX1, DDX25, DDX4, DDX6, DEFB132, DEGS2, DEMA1, DEPDC1B, DEXI, DHPS, DHRS3, DKK1, DLC1, DLGAP4, DLK1, DLX5, DLX6, DMAC2L, DMRT1, DMRT2, DMRT3, DMRTA2, DNAAF1, DNAAF10, DNAAF2, DNAAF8, DNAH17, DNAH6, DNAI7, DNAJA3, DNAJB7, DNAJC5, DNAJC5G, DNAJC9, DNASE1, DNASE1L2, DNHD1, DOCK2, DOK7, DPAGT1, DPRX, DPT, DPY19L2, DPYSL3, DPYSL5, DRC12, DRGX, DSN1, DSTYK, DTNBP1, DTX3L, DTYMK, DUOX1, DUOX2, DUOXA1, DUOXA2, DUSP28, DUSP6, DYNC1H1, DYNC2LI1, DYSF, E4F1, EBF3, ECD, ECI1, ECT2L, EDEM1, EEF1A2, EEF2KMT, EEIG2, EFCAB10, EFCAB5, EI24, EIF2AK2, EIF2B4, EIF3D, EIF3L, EIF4A3, EIF5, ELAPOR1, ELFN2, ELMOD3, ELOB, ELOVL7, EME2, EMILIN1, EN2, ENGASE, ENPP6, EPB41L2, EPB41L4A, EPS15, EPS8L3, ERCC1, ERCC2, ERCC6, ERGIC2, ERMN, ERP44, ETFRF1, ETNK2, EVI2A, EVI2B, EVL, EVX2, EXOC3L4, F10, F5, F7, FAF1, FAHD1, FAM110A, FAM114A1, FAM149B1, FAM170B, FAM184A, FAM25A, FAM89A, FAM91A1, FAN1, FAR2, FARP2, FARSA, FAS, FBLN1, FBXL5, FBXO48, FBXW10B, FBXW9, FEZ1, FEZ2, FGA, FGFBP1, FGFBP2, FGG, FHIP1B, FIGLA, FJX1, FKBP1A, FLRT2, FLYWCH1, FLYWCH2, FN1, FNDC11, FNDC4, FNDC7, FNDC9, FNIP1, FOSB, FOSL2, FOXA2, FOXD4, FOXP4, FOXRED1, FOXRED2, FRG1, FRMD3, FSAF1, FSHR, FZD9, GAA, GABPA, GABRA2, GABRG1, GABRP, GADD45GIP1, GALNT11, GALNT17, GALNT2, GALNT5, GALNTL5, GALR3, GAS6, GATM, GBP4, GBP6, GBP7, GBX1, GCAT, GCDH, GCKR, GDF9, GEMIN7, GET3, GFER, GFPT1, GGA1, GGCX, GHRH, GIMAP1, GIMAP2, GIMAP4, GIMAP5, GIMAP6, GIMAP7, GIMAP8, GKN1, GLIS2, GLRB, GLRX3, GLUD1, GLYR1, GMCL1, GMEB2, GMPR, GNAI3, GNLY, GNPAT, GNPDA2, GNPTG, GNS, GOLGA8H, GOLGA8K, GOLGA8Q, GOLGA8R, GOLT1A, GOSR1, GPATCH11, GPBP1, GPC1, GPD2, GPN1, GPR151, GPR35, GPR4, GPR61, GPSM2, GRAMD4, GRAP2, GRIA2, GRID1, GRK1, GRTP1, GSPT1, GSTM1, GSTM2, GSTM3, GSTM4, GSTM5, GTF3C2, GTSE1, GUCY1A1, GUCY1B1, GUF1, H1-0, H2AX, HAAO, HACD2, HAVCR1, HAVCR2, HBD, HBE1, HBG2, HBP1, HDAC9, HDLBP, HEATR5B, HEBP2, HECA, HELQ, HELZ, HELZ2, HENMT1, HHIPL1, HIC2, HINFP, HLA-DMA, HLA-DMB, HLA-DOA, HLA-DPA1, HLA-DPB1, HMBS, HMGA1, HMOX2, HNF4G, HNRNPA3, HNRNPCL1, HOOK2, HOXD1, HOXD3, HOXD4, HOXD8, HOXD9, HPF1, HPGDS, HPSE, HPX, HS2ST1, HS3ST1, HS3ST3B1, HS3ST6, HSBP1, HSD17B8, HSDL1, HSP90AA1, HSPA4, HSPBAP1, HTRA3, HUS1, HYLS1, HYOU1, IDNK, IER2, IFNGR1, IFT140, IFT172, IFT27, IFT38, IFT46, IFTAP, IGFALS, IGFBP1, IGSF23, IKZF1, IL10RA, IL13, IL20RA, IL22RA2, IL27RA, IL2RB, IL31RA, IL4, IL6ST, ILK, ILRUN, IMMT, ING2, ING5, INHBA, INSIG1, INSYN2B, INTS10, INVS, IP6K3, IRAG2, IRF1, IRF2, ITK, ITPR1, ITPR3, JAG1, JAKMIP2, JAM2, JAML, JARID2, JUNB, KANK1, KAT6B, KCNC4, KCNH2, KCNIP1, KCNK2, KCNK3, KCNMB1, KCNN4, KCNQ2, KCTD17, KCTD5, KDR, KHK, KIAA0232, KIAA0930, KIAA1755, KICS2, KIF1A, KIF3A, KIF6, KIFC1, KIRREL3, KIT, KITLG, KLB, KLC3, KLF13, KLF3, KLF6, KLHDC1, KLHDC2, KLHDC8A, KLHL1, KLHL38, KLHL5, KLLN, KMT2A, KPNA1, KPNA2, KRAS, KREMEN2, KRTCAP3, KTI12, L2HGDH, L3MBTL3, LAIR1, LAMP1, LARS1, LAX1, LCP2, LDB2, LDB3, LDLRAD3, LEAP2, LEMD2, LENG1, LENG8, LGALS1, LGALS2, LGALS3BP, LIAS, LILRA1, LILRA2, LILRA4, LILRA5, LILRA6, LILRB1, LILRB2, LILRB3, LILRB4, LILRB5, LIMCH1, LIME1, LIPF, LIPJ, LIPK, LIPM, LITAF, LKAAEAR1, LMBR1, LMNTD1, LMO4, LNPK, LOC102724197, LONRF1, LPL, LPP, LRAT, LRFN2, LRP2BP, LRPPRC, LRR1, LRRC18, LRRC20, LRRC38, LRRC61, LRRC8B, LRRC8C, LRRC8D, LRRN2, LRRN3, LSM11, LYPD5, LZTR1, MAB21L1, MAB21L4, MAF, MAN1A1, MAN2B1, MANBAL, MAP3K5, MAP4K5, MAP7, MAP9, MAPK1, MAPK8, MAPK8IP3, MAPRE3, MARK3, MARK4, MAST1, MAT2A, MBOAT7, MBTPS1, MCAM, MCEE, MCF2L, MCHR1, MDFI, MDM4, MED7, MEIOB, MFAP3L, MFN2, MFNG, MFRP, MGAT2, MGAT3, MGMT, MGRN1, MICALL1, MIEF1, MIER3, MINPP1, MKKS, MLST8, MLYCD, MMP16, MMRN2, MNX1, MOCS1, MOK, MPC2, MPHOSPH10, MPHOSPH6, MPLKIP, MPST, MPV17, MPZL1, MPZL2, MPZL3, MRFAP1, MRFAP1L1, MRI1, MROH8, MRPL17, MRPL33, MRPL35, MRPL50, MRPS16, MRPS18C, MRPS34, MSANTD1, MSRB1, MSS51, MTCL2, MTERF4, MTFR2, MTMR10, MTX2, MXD1, MYADM, MYBPHL, MYCN, MYH9, MYL9, MYLIP, MYLK, MYO1D, MYOZ1, MYT1, N4BP2, NAA38, NAA60, NACC1, NAGK, NAGPA, NAMPT, NANOS3, NAT2, NBAS, NBPF6, NCAM2, NCF4, NDRG3, NDST2, NDUFA10, NDUFA3, NDUFAF7, NDUFB10, NDUFB6, NDUFB9, NECAB2, NECTIN1, NECTIN2, NEK1, NEMF, NF1, NFASC, NFE2L2, NFIX, NFU1, NFYA, NHERF2, NHERF4, NHSL1, NIN, NIPAL4, NKAIN4, NKPD1, NKX2-2, NKX2-4, NKX6-1, NLRC3, NLRX1, NME3, NME7, NMRAL1, NMU, NNAT, NODAL, NOL11, NOM1, NOS3, NOVA1, NPNT, NPPB, NPW, NPY2R, NR4A2, NR4A3, NR5A2, NRBP1, NRDC, NREP, NRSN2, NSFL1C, NSMCE2, NSRP1, NSUN5, NSUN7, NTHL1, NTN3, NUAK2, NUB1, NUBP1, NUBP2, NUDT13, NUDT16L1, NUDT3, NUP133, NUP50, NUTM2A, NUTM2D, OARD1, ODF2L, OGDHL, OIT3, OMG, OPA3, OPN4, OPRL1, OPTC, OR52N1, OR52N4, OR6B3, OSBPL9, OSCAR, OSGIN1, OST4, OTOF, OTOS, OTUD7A, OVCH1, OXER1, P4HA1, P4HA2, PACSIN1, PAIP2B, PALD1, PALM3, PAM16, PAMR1, PAPOLG, PAPPA, PAPSS2, PAQR4, PARG, PARP14, PARP9, PASK, PATE1, PATL2, PAX1, PCBD1, PCBP1, PCDH9, PCID2, PCYOX1, PDCD6IP, PDE4D, PDGFB, PDGFC, PDGFRA, PDHX, PDIA5, PDLIM5, PDPK1, PDPN, PDS5A, PDSS2, PDXP, PEX13, PEX7, PFDN6, PGBD5, PGM2, PGP, PGR, PGS1, PHF1, PHF21B, PHLDB1, PI15, PI4KA, PICK1, PIK3C2B, PIK3CG, PITPNC1, PKD1, PKD1L1, PKDREJ, PKMYT1, PKNOX2, PLAU, PLAUR, PLB1, PLEK, PLEKHA6, PLEKHH2, PLOD1, PLPPR1, PLRG1, PMP22, PNO1, PODNL1, POFUT4, POLE2, POLR1A, POLR1G, POLR2F, POM121, POU4F3, PPA2, PPARA, PPDPF, PPIL2, PPL, PPM1B, PPM1F, PPM1G, PPM1H, PPM1N, PPP1R13L, PPP1R15B, PPP1R2B, PPP1R37, PPP1R7, PPP2R2B, PPP3CB, PPP3R1, PRAME, PRAMEF14, PRAMEF2, PRDM1, PRDM2, PRDX2, PREB, PRELP, PREPL, PRF1, PRIMPOL, PRKAG2, PRKD3, PRM1, PRM2, PRM3, PROKR1, PROM1, PROX1, PROZ, PRPF31, PRPF38B, PRR5L, PRSS21, PRSS22, PRSS27, PSAP, PSD3, PSMA5, PSMD12, PSMF1, PSRC1, PTCD3, PTEN, PTGR3, PTHLH, PTK6, PTPN14, PTPRC, PTTG2, PTX4, PUS10, PUS3, PUS7, PVALB, PVR, QPCT, QRSL1, RAB11FIP4, RAB26, RAB5IF, RAC2, RAD21L1, RAD23A, RAD50, RAG1, RANBP17, RAPGEF6, RARRES2, RASA3, RASEF, RASSF3, RASSF8, RBCK1, RBFOX1, RBFOX3, RBKS, RBL1, RBM27, RBM33, RBM47, RBX1, RCOR1, RCSD1, REEP1, REEP5, REL, RELB, REN, REPIN1, RETSAT, RFC1, RFX1, RGL2, RGS12, RGS19, RHEB, RHOH, RIBC2, RIGI, RING1, RINT1, RLIG1, RMI2, RNASEH2A, RNF11, RNF135, RNF139, RNF151, RNF181, RNF26, RNF32, RNLS, RNPEPL1, RNPS1, ROGDI, ROPN1, ROPN1L, RPL3, RPL36AL, RPL3L, RPL9, RPN2, RPRD1B, RPS10, RPS18, RPS19BP1, RPS2, RPS25, RPS29, RPS9, RPUSD4, RRP8, RSL1D1, RSPO4, RTBDN, RTEL1, RTL1, RWDD4, RXRB, RXYLT1, SACK1F, SAMD1, SAMD10, SAMD3, SAMHD1, SANBR, SAV1, SCGB3A2, SCN2B, SCN4B, SCRT2, SDCBP2, SDF2L1, SDHAF3, SEC14L5, SEC22A, SEC24C, SEMA5A, SEMA5B, SERPIND1, SERTM1, SETD3, SETD9, SETMAR, SFT2D2, SFTPB, SGSH, SGSM3, SH2D4A, SH2D6, SH3BP1, SH3GLB1, SH3RF1, SH3TC1, SHF, SHH, SHLD2, SHROOM1, SIRAL1, SIRAL2, SIRPB1, SIRPB2, SIRPD, SLA2, SLC16A8, SLC18A1, SLC18A3, SLC19A2, SLC1A2, SLC22A4, SLC22A5, SLC25A13, SLC25A17, SLC25A29, SLC25A4, SLC25A47, SLC28A2, SLC29A3, SLC2A4RG, SLC30A3, SLC30A4, SLC30A4-AS1, SLC35D3, SLC35F6, SLC37A4, SLC39A11, SLC39A7, SLC3A1, SLC49A4, SLC4A1AP, SLC4A2, SLC52A3, SLC5A6, SLC6A17, SLC6A4, SLC7A4, SLC9D1, SLX4, SMARCA2, SMARCAD1, SMARCD3, SMC1B, SMG9, SMIM14, SMIM22, SMIM29, SMIM35, SMPD1, SMU1, SNAP25, SNAP29, SNN, SNPH, SNRNP27, SNRPC, SNRPE, SNRPG, SNRPN, SNURF, SNX13, SNX17, SNX25, SNX29, SOBP, SOCS1, SOCS3, SOHLH2, SORCS2, SORD, SORT1, SOS2, SOSTDC1, SOWAHA, SOX11, SOX12, SOX13, SOX18, SOX30, SOX9, SPACA3, SPART, SPATA31H1, SPDEF, SPDL1, SPG11, SPINK1, SPINK5, SPMIP7, SPOCK2, SPSB3, SQLE, SQOR, SRC, SRD5A3, SRGAP1, SRL, SRMS, SRP19, SRPK2, SRPRA, SRXN1, SSH2, SSTR2, SSTR4, ST13, ST3GAL4, ST3GAL5, STAMBPL1, STARD4, STK25, STK32A, STK32B, STMN3, STOX2, STRIP1, STRN, STT3A, STX10, STX17, STX18, STXBP3, STXBP6, SUCLG1, SUGCT, SUMF1, SUN3, SUPT7L, SUSD5, SYCE2, SYNGAP1, SYNGR1, SYNGR2, SYNGR3, SYNPO2L, SYPL1, SYPL2, TAB1, TAC1, TADA2B, TAF10, TAF13, TAF1L, TAF5L, TAFA5, TAPBP, TAPT1, TATDN1, TBC1D1, TBC1D14, TBC1D16, TBC1D20, TBC1D22A, TBC1D24, TBC1D26, TBC1D30, TBL2, TBL3, TCEA2, TCERG1, TCERG1L, TCF15, TCF7L1, TDO2, TECPR2, TEDC2, TEFM, TEKT3, TEKT5, TELO2, TENM3, TET2, TEX10, TEX261, TFAP4, TFDP1, TFEB, TFPT, TGFA, TGIF2, TGM2, TGOLN2, THADA, THAP4, THAP7, THBD, THG1L, THY1, TIA1, TIMCC, TIMD4, TIMM10B, TIMM23B, TIMP2, TIPRL, TIRAP, TK1, TLDC2, TLE4, TLR1, TLR10, TLR6, TMC4, TMC6, TMC8, TMCC2, TMEFF1, TMEM128, TMEM132E, TMEM150A, TMEM156, TMEM165, TMEM167B, TMEM176A, TMEM176B, TMEM191C, TMEM200A, TMEM204, TMEM214, TMEM215, TMEM218, TMEM235, TMEM25, TMEM255B, TMEM273, TMEM65, TMEM74B, TMEM81, TMEM98, TMPRSS6, TMSB10, TMTC1, TMTC3, TMUB1, TNC, TNFAIP2, TNFRSF17, TNFRSF1B, TNFRSF6B, TNFRSF8, TNFSF8, TNP2, TNPO2, TNRC6B, TNRC6C, TNS3, TOMM40, TOP3B, TOPORS, TP63, TPD52L2, TPP1, TPRG1, TPSAB1, TPSB2, TPSD1, TPSG1, TRABD2A, TRAF3, TRAF6, TRAF7, TRAP1, TRAPPC11, TRAPPC4, TRAPPC6A, TREH, TREM1, TREM2, TREML1, TREML2, TRIB1, TRIB3, TRIM16, TRIM22, TRIM3, TRIM34, TRIM44, TRIM5, TRIM50, TRIM54, TRIM6, TRIM67, TRIM69, TRIM74, TRIOBP, TRIR, TRMT1, TRMT44, TRMT61A, TRMT9B, TRMU, TSC2, TSEN34, TSLP, TSPAN13, TSPO2, TSR3, TST, TTC13, TTC19, TTC36, TTC38, TTC39A, TTI1, TTYH1, TUBGCP3, TUSC3, TVP23A, TVP23C, TXLNB, TXN2, TXNDC11, TXNDC12, TYW2, TZMP1, UBALD1, UBE2I, UBE2K, UBE2L3, UBE3A, UBE3C, UBE4A, UBL4B, UBN1, UBP1, UBQLN1, UBQLNL, UCHL1, UCKL1, UCN, UFSP2, UGDH, UNC5B, UNKL, UPK2, UPK3A, UPP1, UPP2, UQCC2, UQCC4, UQCRQ, URB2, USP2, USP36, USP39, USP54, VAMP5, VAMP8, VASN, VASP, VAX2, VCL, VCPKMT, VIT, VN1R2, VPS11, VPS13D, VPS52, VSIR, VSTM1, VSTM2L, VSTM4, VWC2, WAPL, WARS1, WASHC5, WDFY3, WDFY4, WDR19, WDR20, WDR25, WDR36, WDR46, WDR47, WDR83, WDR83OS, WDR86, WWC2, XCL1, XCL2, XPNPEP3, XPOT, XRCC3, YDJC, YIPF7, YJU2B, YPEL1, YTHDF1, YY1, ZBED11, ZBED6, ZBTB22, ZBTB46, ZBTB49, ZC3H11A, ZC3H7A, ZCCHC10, ZFP36L2, ZFYVE21, ZG16B, ZGPAT, ZNF112, ZNF155, ZNF174, ZNF180, ZNF189, ZNF221, ZNF222, ZNF223, ZNF224, ZNF226, ZNF227, ZNF233, ZNF234, ZNF235, ZNF28, ZNF285, ZNF286A, ZNF296, ZNF320, ZNF326, ZNF347, ZNF404, ZNF415, ZNF428, ZNF442, ZNF443, ZNF45, ZNF468, ZNF490, ZNF500, ZNF512, ZNF512B, ZNF513, ZNF516, ZNF525, ZNF563, ZNF564, ZNF572, ZNF597, ZNF598, ZNF600, ZNF611, ZNF638, ZNF644, ZNF665, ZNF677, ZNF709, ZNF761, ZNF765, ZNF775, ZNF791, ZNF799, ZNF813, ZNF816, ZNF816-ZNF321P, ZNF83, ZNF839, ZNF845, ZNF888, ZNHIT6, ZPBP, ZSCAN32, ZSWIM4, ZSWIM7, ZSWIM8
Column: hcg-15-e003712-s002.xlsx-Table_S9-Unnamed_52

Paper: PMC9770120 (part 2 of 2)
